Source: Rummagene, which extracts columns of genes from supplementary tables. Genes are given as human symbols even where the study used another organism, and not in the table's order.

Genes (14): CTCF, DNMT3A, EZH2, FOXA1, GATA2, GATA3, MED12, NIPBL, RAD21, RUNX1, SMC1A, SMC3, STAG2, TET2
Column: 13073_2014_Article_77.nxml--Unnamed_1
Caption: cancer supports the idea that somatic mutations may alter enhancer function (Figure 1c,d, Table **2**)  Mutations found in factors associated with enhancer functionIGH/MYC translocationTERT promoterFOXA1GATA2GATA3RUNX1MLL2/MLL3/MLL4EZH2DNMT3ATET2CTCFSTAG2SMC1ASMC3RAD21NIPBLMED12

Paper: PMC4254433
